Paper: PMC8651401
Gene lists read by software from the paper's tables and supplementary files (Rummagene). Names were converted to human gene symbols, whatever the organism studied; row order is not kept.

Column: BMRI2021-6002286.nxml--Code
Caption: All batches passed the uniformity of weight test which is summarized in **Table 4**  Physicomechanical characteristics of formulated tabletsF1F2F3F4F5F6F7F8F9F10F11F12F13F14F15F16F17F18
Genes (11): F2, F9, F5, MAMLD1, F10, F12, F3, F7, F8, ATP5PF, F11
